Paper: PMC3914852
Gene lists read by software from the paper's tables and supplementary files (Rummagene). Names were converted to human gene symbols, whatever the organism studied; row order is not kept.

Column: pone.0087835.s008.xls-Sheet1-HBV_vs_pcDNA3
Caption: found to be differentially expressed by +/−2 fold with p-value <0.05, respectively (Figure 2) (**Table S5**)  Gene lists with fold change and p-values of HBV, HEV and HBV+HEV groups. (XLS)  Click here for additional data file
Genes (294): ABCG5, ABHD11, ACE, ACRBP, ACTN2, ADAM32, ADAMTS16, ADGRG3, AFAP1L2, AGBL3, AKR1E2, ALDH8A1, ALG1L2, ANKAR, APOBEC2, AQP6, ARL6, ARMC12, ARMCX2, ASB14, ATP6V0D2, AVPR1A, AXDND1, BANK1, BEND5, BEX1, BICDL2, BIRC7, BLNK, BMI1, BOLL, BRINP3, C12orf60, C5AR1, C9orf152, CA8, CACNA1A, CACNA2D2, CALCA, CALCB, CALHM3, CALML6, CARD9, CATSPERT, CATSPERZ, CCDC102A, CCL23, CD207, CDHR1, CEACAM3, CELF5, CEMIP, CFAP126, CFAP251, CFAP53, CHAD, CHD5, CHRM5, CIMIP2A, CLEC18B, CLEC4F, CMPK2, CNTF, CORIN, CPED1, CPS1, CT83, CUZD1, CYP27C1, CYP4F11, DACT3, DCLK2, DLX2, DNAAF4, DNAJB7, DORIP1, DRC1, DRP2, DTWD2, DUSP2, DYNLT4, EFHC2, EGR2, ELOA2, ENAM, EPHX3, ERMARD, ERO1B, EVX2, EXD1, EXD3, FAM149A, FAM151B, FAM167A, FAR2, FAT4, FBXL22, FCMR, FETUB, FGD3, FILIP1, FITM2, FKBP6, FOLH1, FOSB, FOXD4L3, FOXD4L4, FOXD4L6, FOXN1, FRMD4B, FXYD1, GCNA, GDAP1L1, GLDN, GMNC, GNGT1, GOLGA6C, GOLGA6D, GPIHBP1, GPR137B, GPR155, GPR62, GRAP, H4C4, HEYL, HHIPL1, HK3, HLA-DMA, HLA-DPB1, HOGA1, HOXB5, HRC, HRK, HSF2BP, HTR1B, IDS, IFITM5, IL34, IMPG2, INAFM1, IRX6, ISLR, ITGB2, KCNIP3, KCNJ11, KDM5D, KIAA0319, KIF25, KLRC4-KLRK1, KLRK1, KRT6C, LAYN, LCN12, LMO3, LOC391322, LRATD1, LRATD2, LRRC24, LRRC69, LRRC70, LRTM2, LY6E, LZTS1, MAB21L1, MAB21L2, MAGEB2, MARCO, MEF2B, MEIOC, MMP23B, MRGPRF, MROH7, MSS51, MYO15A, MYT1, NANOG, NGFR, NLRP2, NMBR, NME9, NPHS2, NPR1, NRIP3, NTF4, NUDT13, NXPH3, OLAH, PCDHA5, PCDHGA1, PCDHGA3, PCDHGC5, PCSK1N, PEAR1, PELI2, PGA5, PGBD5, PHGR1, PHOSPHO2-KLHL23, PLA2G3, PLAAT5, PLIN1, PLP2, PNMA6A, PNMT, PNPLA7, POU4F1, PPAN-P2RY11, PPFIA2, PRG2, PRR29, PRR35, PRSS35, PTGDS, PYDC2, PYGO1, PYROXD2, RAB36, RAB40A, RAD9B, RASSF2, RBFOX3, RDM1, REG1B, RGS9, RIPPLY1, ROBO2, RPP21, RPS6KA2, RPS6KA5, RSPH1, SAP25, SAPCD1, SCN4A, SCT, SEC14L4, SEC14L6, SERP2, SH3TC2, SHBG, SIGLEC16, SIM1, SLC10A4, SLC25A52, SLC2A12, SLC2A2, SLC30A3, SLC39A2, SLC8A1, SMIM17, SP6, SPARCL1, SPDEF, ST6GALNAC1, STIMATE-MUSTN1, STRC, SULT1A2, SULT2B1, SYCP2, SYT11, TAS2R4, TATDN3, TBC1D28, TBX1, TCAP, TCN1, TFAP2A, TFAP2B, TGM4, THSD1, TLR1, TM4SF19, TMOD4, TNNT2, TOGARAM2, TPBGL, TRHR, TSSK4, UBQLNL, UGT1A10, UGT1A7, UGT2B15, UPK1A, USHBP1, VAX1, VGF, WEE2, ZMAT1, ZNF121, ZNF284, ZNF667, ZNF771, ZNF785, ZNF816-ZNF321P, ZNF98

Column: pone.0087835.s008.xls-Sheet1-HEV_vs_pcDNA3
Genes (209): ABCC8, ACKR5, ACSBG1, ADAMTS16, ADCY5, ADGRB1, ADH1B, AFAP1L2, AGBL3, AKR7L, ALG1L2, ANKRD1, ANKRD16, ANKRD44, ANXA8L1, AQP1, ARHGAP22, ARL17B, ASB14, ATG14, B3GALT2, BANK1, BEND5, BEST1, BOLL, BRINP3, C21orf91, CACNA1B, CACNA1S, CACNB4, CALCA, CALHM3, CARD9, CASD1, CASS4, CCIN, CCL27, CCR2, CCRL2, CDHR1, CDKL2, CEACAM3, CHCT1, CHRFAM7A, CHRNE, CHUK, CLVS1, CNKSR1, CNTF, COL4A4, CORIN, CRP, CRX, DBH, DCST1, DENND2C, DLG3, DNAAF4, DNAH10, DNAJB7, DNAJC28, EML5, ESCO1, ESRRG, EVX2, EXD1, FABP6, FAM133B, FAM24B, FAM90A1, FASTKD1, FDCSP, FHL1, FNTB, FOXC1, FOXD4L1, FOXD4L6, FOXI3, FOXN1, FOXP3, FUZ, GFAP, GGN, GJC3, GNGT1, GOLGA6C, GOLGA6D, GPIHBP1, GRIA2, GRIN2A, GRM2, GSG1L, H2AC4, H3C3, H4C2, HIGD2B, HK3, HLA-DPB1, HOMER2, HOXB3, HOXD13, HSH2D, ICA1L, IFIH1, IKZF3, IL18R1, IL36R, IRF7, IRX6, KCNH1, KCNIP3, KCNN3, KIAA1614, KLRC4-KLRK1, KLRK1, KRT23, KRT6C, KRTCAP3, KRTDAP, LEF1, LRRC24, LRTM2, MAP2, MAP7D2, MFSD2B, MIOS, MPP3, MT1G, MUC12, MYO1F, NCF1, NGFR, NLRP7, NMBR, NME9, NPHS2, NPR1, NR1I3, NRG1, NTF4, P2RX5, PARP11, PCDH15, PCDHGA3, PCDHGA6, PCDHGB4, PCYT1B, PDCL3, PDIA2, PECAM1, PHEX, PHGR1, PLEKHS1, PRG2, PROM2, PRR35, PSTPIP2, PTGDR2, PTPRN2, PTPRS, PYDC2, RAB20, RAB40A, RAET1G, RBFOX3, RCN3, RDH12, REG1B, RHBG, RPGRIP1L, SACK1C, SAMD9L, SBSPON, SELPLG, SGPP2, SHISA4, SI, SLC22A13, SLC25A46, SLC39A2, SLC8A1, SLIT3, SOX10, SPDYE1, SPMIP6, STK31, TAS2R14, TAS2R4, TLR1, TMED6, TMEFF1, TMEM61, TMOD4, TNNT2, TREH, TRHR, UFSP1, UFSP2, UGT2B15, UPK1A, USHBP1, UTP23, VWF, XKR9, ZFP3, ZNF235, ZNF284, ZNF35, ZNF771

Column: pone.0087835.s008.xls-Sheet1-HBVHEV_vs_pcDNA3
Genes (328): ABCC8, ABCG5, ACE, ACSBG1, ACSM1, ACYP2, ADAMTS20, ADGRB1, AKR1E2, ALG1L2, AMOT, AMY2B, ANGPTL8, ANKRD33, ANKRD37, ANKRD7, ANXA3, AQP1, AQP4, ARMC2, ARRDC3, ARSG, ASAH2, ASPDH, ATP23, ATP2C2, ATP6V0D2, B3GLCT, B3GNT4, BAGE3, BEND5, BEND6, BIRC7, BMP6, BOLL, C16orf95, C1QTNF2, C1orf53, C2CD4C, C2orf15, CACNA1B, CACNA1S, CACNB4, CALCA, CALHM3, CALML6, CATSPERG, CBR3, CCDC39, CCL23, CCNP, CCR2, CCT6B, CD19, CD79B, CD84, CD96, CDHR1, CDHR2, CDK7, CDKL2, CEACAM3, CEL, CEP63, CETN3, CHI3L1, CIMIP2A, CLEC4F, CLK1, CNTF, COL5A1, COMP, CRP, CRYBB2, CRYBB3, CYP19A1, CYP3A4, CYP3A43, CYP4F11, DAAM2, DENND2C, DGKG, DLEU7, DNAAF4, DNAAF8, DNAJC28, DRC1, DUOXA2, EBI3, EGR3, EHD3, EOMES, EVX2, FAM111B, FAM133B, FAM221B, FAM227A, FAM86B2, FAM90A1, FANK1, FAT2, FCRLB, FGD3, FGF18, FNDC1, FOXD4L6, FOXI3, FOXN1, FOXP3, GCNT4, GGTLC1, GLT1D1, GNRH1, GOLGA6C, GOLGA6D, GPHN, GPIHBP1, GPR68, GPRC6A, GRAP, GREM1, GRM8, H1-5, H3C2, H4C4, HEATR4, HIGD2B, HK3, HLA-DPB1, HOXB5, HPSE, HPSE2, HRCT1, HS3ST5, HSPB7, IFI27, IFT20, IHO1, IL23A, IRX6, ISLR, ITGA9, ITGB7, ITIH6, KCNH1, KCNH3, KCNIP3, KCNJ8, KCNN3, KCNS1, KIF25, KIFAP3, KLF4, KLHL2, KLHL35, KLRC4-KLRK1, KRT6C, KRTAP5-1, KRTDAP, LBH, LCAT, LCMT1, LDB3, LDHD, LEF1, LETM2, LILRA6, LINGO1, LMOD1, LRATD2, LRRC17, LRTM2, LST1, MAGEA12, MASP2, MCHR1, MEIOC, MGAT3, MPL, MT1A, MUSTN1, MYEOV, NAALADL1, NCF1, NGFR, NIM1K, NIPSNAP2, NMBR, NOD2, NPHS2, NR4A2, NUP35, OASL, OLR1, OPN1SW, OSCP1, OSR1, PABPC4L, PARP15, PCDHA8, PCDHB7, PCDHGA6, PCDHGC4, PCDHGC5, PCSK1N, PCYT1B, PEAK3, PEAR1, PECAM1, PGK2, PHACTR1, PHGR1, PIERCE1, PJVK, PLAAT2, PLEKHS1, PNMA6A, POC1B-GALNT4, POLK, POLN, POU3F2, POU4F1, PPIAL4E, PPP1R16B, PRG2, PRG4, PRKCG, PRSS8, PTCH2, PTPRS, PYDC2, QTMAN, RAD9B, RAVER2, RBFOX3, RBM20, RDH16, REG1B, RENBP, RFTN2, RGS9, RHBDL2, RHCE, RHEBL1, RHEX, RNF122, RNF183, RPL10L, RPS6KA2, RRAGB, RRM2, RSPH14, RWDD4, S100A1, SACK1A, SARM1, SFRP5, SGMS2, SGPP1, SLC17A3, SLC17A7, SLC2A12, SLC38A5, SLC8A1, SLCO1B1, SLIT3, SMIM24, SMN1, SPACA9, SPAG16, SPINK5, SRPX, SULT1A2, SULT2B1, SUMO4, SUSD3, SWSAP1, SYNPO2, TAL1, TAS2R4, TBC1D28, TBC1D31, TCN1, TEX22, TFAP2A, TGFB3, TGM4, THSD1, TIGD1, TLR7, TLR9, TMEM14B, TMEM47, TMEM52B, TNF, TNFRSF13C, TNFSF15, TRHR, TRIB1, TTBK1, TTLL1, TTLL13, UGT1A10, UGT1A8, UGT1A9, UGT2A1, UGT2B28, USH2A, USHBP1, WNT2B, XAF1, XKRX, XPNPEP2, ZBED11, ZC3H12B, ZFP3, ZFP82, ZNF107, ZNF385B, ZNF480, ZNF491, ZNF506, ZNF540, ZNF667, ZNF717, ZNF737, ZNF823, ZNF98
